Paper: PMC6435191
Source: Rummagene, which extracts columns of genes from supplementary tables. Genes are given as human symbols even where the study used another organism, and not in the table's order.

Column: pone.0214285.s007.xlsx-S4_Table-Unnamed_6
Caption: and individuals, as well as the statistics for differential methylation tests, are listed in **S4 Table**  CpG sites differentially methylated in IC group of children, compared to the BFC group.Individual methylation levels are represented in original beta-values and in betas adjusted on demographic variables, z-values. CpG sites annotation corresponds to Illumina's manifest for the MethylationEPIC microarray. Inter-group differences in CpG methylation levels are presented in fold change units.(XLSX)  Click here for additional data file
Genes (139): ACAT1, ACOT11, ACOX1, AHNAK2, ANKRD27, ANXA11, ARID5B, ATG12, ATN1, ATP6V1C1, BAG6, BCAR1, BCAS3, BDH1, BLTP3A, BSDC1, C6orf47, CBLB, CCDC142, CFLAR, CHERP, CLTB, CMTM4, CNTNAP1, COPG1, COQ10B, COQ3, CREG2, CRYZ, DDAH2, DNAH9, E4F1, EDEM2, EIF6, EMC10, ENO1, FBXL12, FBXL19, FDPS, FER, FNDC4, FZD7, GABARAPL2, GATA5, GBP4, GDF10, GNB1, GPR155, GTF3C1, H4C1, HDAC11, HDAC7, HPF1, HSPA8, HSPBP1, HYAL4, IER3IP1, IL6R, ISOC1, ITPKB, KARS1, KNDC1, LIFR, LPIN1, LRIG1, LTBP1, MAFK, MAP2K5, MAPK14, MAPK8IP2, MARCHF7, MED16, MRPL17, MRPS2, MYBL1, NBPF10, NCKIPSD, NDST2, NEK3, NIPSNAP2, NOX5, NR2C1, NUP153, ODC1, OR4K17, PAXX, PBX4, PCBP3, PCYT2, PDGFA, PHF5A, PIGY, PNKD, PNRC2, POGZ, POLR3H, PPP2CA, RAB11A, RAB6A, RABL2B, RAD23A, RARA, RB1, RBM19, RBM46, RFC2, RFTN1, ROGDI, RRAGD, RUMY2, SAFB2, SAR1B, SEC61G, SETBP1, SLC16A10, SLC1A5, SLC2A14, SLC47A1, SMO, SNRPN, SOCS3, SPRED1, SRSF2, STAC2, SURF1, TACC1, TBX2, TBXA2R, TEX9, TOMM34, TRIM27, UBE3B, XKR4, ZFHX3, ZFYVE21, ZNF284, ZNF384, ZNF423, ZNF770

Column: pone.0214285.s010.xlsx-S7_Table-Unnamed_8
Caption: < 0.05 correlation with at least one of the four VABS domains (Fig 7A; **S7 Table**)  List of 78 DMESs, whose methylation levels (z-values) had a significant (nominal P-value < .05) correlation with Z-scores for at least one of the four examined adaptive behavior domains according to VABS.Spearman rank correlation coefficients are presented. Coefficients with p < .05 are shown in red; coefficients with p < .01 are shown in bold; the coefficients that survived corrections for multiple testing are shown in grey.(XLSX)  Click here for additional data file
Genes (67): ACOT11, ACOX1, ARID5B, ATN1, ATP6V1C1, BAG6, BCAR1, BCAS3, BLTP3A, CFLAR, CLTB, CMTM4, CNTNAP1, COQ10B, CREG2, DNAH9, E4F1, EIF6, EMC10, ENO1, FDPS, FER, GATA5, GBP4, GNB1, HPF1, HSPA8, HYAL4, ITPKB, KARS1, KNDC1, LIFR, LPIN1, LTBP1, MAP2K5, MAPK8IP2, MRPL17, MYBL1, NEK3, OR4K17, PBX4, PDGFA, PNRC2, POGZ, POLR3H, RAB6A, RB1, RFTN1, RRAGD, RUMY2, SAFB2, SAR1B, SETBP1, SLC1A5, SLC2A14, SMO, SOCS3, SPRED1, STAC2, SURF1, TACC1, TEX9, TRIM27, ZFHX3, ZFYVE21, ZNF423, ZNF770
